Gene lists read by software from the paper's tables and supplementary files (Rummagene). Names were converted to human gene symbols, whatever the organism studied; row order is not kept.

Genes (6): PSMA3 ETS1 PRPF38B ETS2 NOTCH4 RSL24D1
Column: 1755-8794-7-39-S4.xlsx-Sheet2-Unnamed_1
Caption: class 2 versus class 1, consistent with the Illumina HT-12 data (see Additional file **4**)  Additional file 4Real-time quantitative PCR results  Click here for file

Paper: PMC4082616
